Paper: PMC12903452 (part 1 of 2)
Gene lists read by software from the paper's tables and supplementary files (Rummagene). Names were converted to human gene symbols, whatever the organism studied; row order is not kept.

Column: mmc4.xlsx-ST2-1_Gene_Complex_Pairs_Testin-gene_1
Genes (20): C1orf159, CBLL1, CTU1, DDX39B, DDX41, DNAJA3, DNAJC11, ELP3, PHB1, PPP1R15B, PPRC1, RAB10, RBM15, RNF25, RPAP1, SAMM50, SMC3, TANGO6, YLPM1, YWHAH

Column: mmc5.xlsx-ST2-2_OCT4_Off_Targets-Target_Gene
Genes (558): ABCC9, ABCD4, ABHD11, ACOT8, ACTN4, ACTR2, ACY1, ADAT2, AFF4, AGGF1, AGPAT1, AHCY, AKAP5, AKT2, ALG13, ALG8, AP1G2, AP3D1, APC, ARHGEF7, ARL16, ARMC7, ASF1A, ATG12, ATP1B3, ATP5F1A, ATP5MF, ATP5MK, ATP6AP2, ATP6V1C1, ATP7B, AZIN1, B2M, B3GALT5, B3GNT2, BAG1, BAG6, BAIAP2L1, BAZ2A, BBC3, BBS7, BBX, BCAR1, BCKDHA, BCL9L, BHLHA15, BNIP2, BRCA2, BRD3, BRD4, BROX, BTBD2, C16orf90, C18orf32, C18orf54, C19orf33, CACNG7, CAMK2N1, CAMLG, CAPZB, CAVIN2, CCAR1, CCDC50, CCDC9B, CCHCR1, CCL21, CCNK, CCNT1, CCT7, CCT8, CD9, CDC20, CDC42, CDH1, CDK2AP2, CDK4, CEBPZ, CENPN, CENPO, CEP55, CEP76, CFAP95, CHD1, CHMP1B, CHST9, CHUK, CLK2, CLSTN1, CMTR2, CNEP1R1, CNOT11, CNTNAP1, COG2, COG6, COL9A3, COMMD7, COPA, COPS8, COQ3, COX11, COX16, COX20, CPPED1, CPSF2, CREM, CRIP1, CROCC, CRYBG1, CSNK2A1, CST3, CTDNEP1, CTNNAL1, CUL1, CUTA, CYP20A1, DAP3, DCAF6, DCLRE1B, DDX17, DESI2, DEXI, DHX29, DHX37, DISP2, DLL3, DMAP1, DNAJA1, DNAJB12, DNAJC30, DNAJC4, DNAJC8, DNM1, DNMT3B, DNPEP, DPYSL3, DRC7, DRG2, DROSHA, DSEL, ECEL1, EEA1, EEF2KMT, EGLN1, EIF1, EIF2B5, EIF2S2, EIF3F, EIF3L, ELOVL1, ELOVL6, ELP1, EMC9, EML4, ENDOG, ENHO, ENO2, ENSA, EPHA1, EPHX3, ERBB2, ERCC1, ERGIC1, ESYT1, ETV3L, EXOC7, EXTL3, FAM120A, FAM3C, FAR2, FARP1, FBXL7, FBXO8, FDX2, FEZ1, FGFR4, FLOT1, FLYWCH2, FNDC3B, FRAT2, FSTL3, FZD3, GABARAP, GALK1, GAMT, GAP43, GATB, GEMIN8, GLA, GNB1L, GNMT, GOLGA7B, GOLT1A, GOT1, GPC3, GPI, GPX8, GREB1, GSS, GTF2B, GTF3C4, GULP1, GYPB, GYPC, H2BC13, HAPLN2, HAX1, HDGFL3, HEATR1, HID1, HIF3A, HIGD1A, HMGN3, HMMR, HNRNPUL1, HNRNPUL2, HPS4, HSD17B10, HSD17B12, HSD17B4, HTATIP2, HTR3A, HYAL2, HYCC1, IAH1, IFT20, ILK, ILKAP, IMP3, IMPACT, INPPL1, IPO5, IRS1, ITM2B, JMJD8, JUNB, KAT5, KATNB1, KCNE5, KCNH8, KCNK6, KDELR1, KDM2A, KIF15, KIN, KLF10, KLHL26, KLHL7, KNSTRN, LEMD3, LIMA1, LIMK1, LIMK2, LMF1, LMO2, LRBA, LTBR, LUC7L2, MACROH2A1, MAN1A2, MAOA, MAP1LC3A, MAP3K9, MAST2, MBD1, MBTPS2, MCM5, MCRIP2, MED10, MED11, METTL3, MFAP1, MFN2, MICU3, MIMS2, MIX23, MLLT10, MLXIP, MMS19, MOB4, MPRIP, MRPL11, MRPL3, MRPL37, MRPS31, MTA3, MTG2, MTPN, NAA30, NACA, NANOG, NCBP1, NCBP2, NCF1, NCOA2, NCOR2, NCSTN, NDUFA1, NDUFA10, NDUFAF8, NDUFB1, NDUFS6, NECAP2, NEIL2, NEK1, NFKB2, NFKBIL1, NGDN, NGRN, NIPBL, NMD3, NME7, NOC4L, NRDE2, NRN1L, NSD2, NSG1, NSMCE1, NSUN5, NUCKS1, NUFIP2, NUSAP1, OCIAD1, OGFOD3, OSBPL5, OSBPL8, OSTM1, PABIR1, PABIR2, PABPC4, PACSIN2, PARD3B, PCSK1N, PDAP1, PDLIM2, PDPN, PFKFB3, PGAP4, PGM1, PGM2, PHF20, PHIP, PICALM, PIGT, PIK3C2B, PINK1, PLAGL2, PLD2, PLOD3, PLPBP, PLSCR1, PNMA8B, POC1A, PODXL, POLD4, POLE3, POLR1D, POLR1G, POR, POU5F1, POU5F1B, PPP1R16A, PPP3CA, PPP4R2, PRDM10, PRDM5, PRKACA, PROCR, PRPF6, PSMA4, PSME3, PTAR1, PTMA, PTPN23, PTRHD1, PYCR2, RAB11B, RAB39B, RAB4A, RAB5B, RABL2A, RALGAPB, RASA2, RASL10A, RBL2, RBM33, RBP5, RBPJ, RECQL, REST, RFC5, RFNG, RHOG, RHOT2, RNASEH2A, RNPC3, RNPEP, ROCK1, RPL11, RPL28, RPL32, RPRD1B, RPS28, RPS6, RPS6KA5, RPS6KB2, RPUSD3, RREB1, RTCA, RTL8C, RTRAF, S100A13, SACM1L, SALL2, SAMD1, SAP130, SAP18, SAP30BP, SATB1, SC5D, SCAF8, SCAMP3, SCLY, SCRN1, SCYL2, SDHC, SEC62, SERINC2, SERPINH1, SETD1A, SETD3, SFXN3, SIPA1L1, SIRT1, SKA2, SLC22A5, SLC25A26, SLC25A36, SLC29A2, SLC6A20, SLC9D1, SLITRK5, SMAD2, SMDT1, SMIM19, SNAI2, SNAP23, SNRNP25, SNRPE, SNTG2, SNX17, SNX33, SORD, SOX10, SP1, SPAG5, SPECC1L, SPEN, SPINT1, SPTLC1, SRD5A3, SRF, SSBP1, ST3GAL4, ST6GALNAC4, STAP2, STARD3, STEEP1, STOX2, STX17, STX4, STYX, SUMF1, SURF2, SUZ12, SYF2, SYNCRIP, SZRD1, TBC1D10B, TBC1D17, TBCA, TDP2, TEAD4, TEN1, TES, TGS1, THSD1, TIMM50, TIMM9, TLCD1, TMED5, TMEM120A, TMEM127, TMEM147, TMEM160, TMEM203, TMEM208, TMEM231, TMEM267, TMEM39A, TMTC2, TMX1, TOE1, TONSL, TOP3A, TOX3, TPST2, TRIM27, TRIM71, TRIP10, TRIP6, TSLIG2, TTC19, TTC23, TTC7B, TTF1, TUBB2B, TUBB6, UBA6, UBAC1, UBE2E2, UBE2J1, UBR4, UBXN1, UFD1, UHMK1, UPF3B, UQCC2, UQCC6, USP47, USP8, VPS13A, WASHC5, WBP11, WDFY1, WDR89, WDTC1, WEE1, WFDC2, WNK3, WRN, XRRA1, ZACN, ZBTB14, ZBTB24, ZCCHC8, ZCCHC9, ZFP36L1, ZIC2, ZNF23, ZNF286A, ZNF593, ZNF664, ZNF669, ZNF695, ZNF7, ZNF770, ZSCAN29, ZWINT

Column: mmc7.xlsx-ST3-2_Targeted-Screen-Guides-Gene
Genes (443): AAMP, AARS1, ABCB7, ABCC8, ACO2, ACTR8, AFG3L2, ANLN, AP2S1, ARF1, ARF6, ARID1A, ATAD5, ATL1, ATP5F1B, ATP6V1E1, ATXN2, ATXN3, ATXN7, BACC1, BBS1, BBS10, BBS12, BBS2, BBS9, BCAS2, BCCIP, BCL2L1, BCOR, BOD1L1, BRD8, BTAF1, BUB1B, BUD13, CACNA1A, CCAR1, CCDC12, CCDC59, CCND1, CCNH, CCT2, CCT5, CDC40, CDC73, CDK12, CDK6, CDK9, CENPE, CEP350, CFLAR, CHAF1A, CHD4, CHERP, CHMP2A, CHMP4B, CLASRP, CLEC11A, CLN3, CLN6, CLN8, CLNS1A, CNOT1, CNOT3, CNOT9, COX16, COX5B, CPNE1, CPSF1, CPSF4, CREB3L2, CRYZ, CSNK2B, CSTF3, CTR9, CTSD, CUL1, CWC15, DBR1, DCTN6, DDIT4, DDX23, DDX39B, DDX46, DGCR8, DHPS, DIMT1, DMAP1, DNAJC9, DR1, DYNC1H1, E4F1, EEF1A1, EEF2, EIF1, EIF1AD, EIF1AX, EIF2B1, EIF2B2, EIF3B, EIF3C, EIF3F, EIF3G, EIF3H, EIF3J, EIF3M, EIF4A2, EIF4E, EIF4EBP1, EIF4G1, EIF4G2, EIF5, EIF5A, ELAC2, ELF2, ELOF1, ELP3, EME1, EP400, ESS2, EXOSC2, EXOSC3, EXOSC6, EXOSC8, EZH2, FA2H, FAM50A, FAU, FBXO46, FDPS, FOXP3, FRS2, FXN, GABPA, GATA6, GCK, GCSH, GFER, GFM1, GIGYF2, GLRX3, GON4L, GPX4, GRB2, GTF2H2, GUK1, HARS2, HDAC3, HIF1AN, HMGCS1, HNF1A, HNF1B, HNF4A, HNRNPA1, HNRNPC, HNRNPH1, HNRNPK, HNRNPM, HNRNPU, HPS5, HSD17B12, HSPA8, HTR1D, ING3, INO80C, INS, INTS1, INTS10, INTS11, INTS12, INTS5, INTS6, INTS8, IPO7, ISCU, ITGAV, ITGB1BP1, ITPR1, KCNA1, KCNJ11, KIAA1143, KIF5A, LAGE3, LAMTOR5, LAPTM4A, LARS1, LCORL, LENG8, LMNA, LPCAT2, LRPPRC, LSM10, LSM2, LSM5, LSM6, LSS, LUC7L3, LYRM2, MAD2L1BP, MAX, MBD3, MCM3AP, MCM6, MEAF6, MED10, MED17, MED18, MED27, MED28, MED4, MED7, MED8, MED9, METTL26, METTL3, MFSD8, MMADHC, MMS19, MRPL10, MRPL16, MRPL18, MRPL21, MRPL22, MRPL24, MRPL27, MRPL30, MRPL32, MRPL34, MRPL36, MRPL38, MRPL39, MRPL41, MRPL42, MRPL48, MRPL55, MRPS11, MRPS12, MRPS18A, MRPS27, MRPS33, MRPS35, MRPS9, MTERF3, MVK, NCAPG, NCBP1, NCBP2, NDUFB1, NDUFB6, NEDD8, NEFL, NELFCD, NFRKB, NOLC1, NQO2, NRDE2, NSL1, NSMCE4A, NT5DC1, NUDCD3, NUDT21, NUP153, NXT1, OGFOD1, ORC6, PAF1, PAM16, PARD3B, PAXBP1, PCBP1, PDCD5, PEX6, PFDN6, PGRMC1, PIM1, PKMYT1, PMPCA, PNISR, PNKP, PNPT1, POLD2, POLR1D, POLR2I, POLR2J, POLR2L, POLR3G, POP5, POU5F1, POU5F1B, PPIG, PPM1G, PPP1CB, PPP1R35, PPP4R2, PPRC1, PPT1, PRDM14, PRDM15, PRKCG, PRPF31, PRPF38B, PRPF40A, PRSS1, PSMA2, PSMB3, PSMC1, PWP1, QKI, RAB3B, RAB7A, RABGGTB, RAMAC, RBBP5, RBM14, RBM27, RBM42, RBMX, RCC1L, RFC2, RFT1, RLF, RNF25, ROMO1, RPA3, RPL11, RPL22L1, RPL28, RPL5, RPLP2, RPP21, RPS12, RPS8, RRP7A, RTF1, SAE1, SALL2, SBNO1, SCAP, SDE2, SEC61G, SEC62, SETD1A, SETD5, SF3B1, SFPQ, SFRP1, SLC19A2, SLC7A6OS, SMARCC1, SMC6, SNAP23, SNAPC1, SNAPC2, SNRNP35, SNRNP70, SNRPA, SNRPA1, SNRPF, SNRPN, SPAST, SPCS2, SPCS3, SPG11, SQLE, SREK1, SRF, SRP14, SRP54, SRP72, SRP9, SRPK2, SRRM2, SRRT, SRSF1, SRSF7, STAT3, STT3A, SUPT4H1, SUPT5H, SUPT6H, TADA1, TADA2A, TAF10, TAF13, TAF1D, TAF2, TAF5, TAF7, TAF8, TARDBP, TARS2, TCERG1, TEFM, THAP11, THOC2, THOC3, TIMM22, TMEM258, TOMM20, TOP2A, TRIAP1, TRMT6, TSPAN6, TUFM, TXNL4A, TYMS, U2AF2, UBA2, UBA3, UBOX5, UFD1, UQCR11, USP1, USP36, USP39, VHL, WARS1, WDHD1, WDR1, WDR18, WDR33, WDR41, WDR70, YARS2, YJU2, YRDC, YTHDC1, YTHDF2, YWHAB, ZBTB11, ZC3H13, ZC3H18, ZFYVE21, ZFYVE26, ZMAT2, ZNF205, ZNF208, ZNF257, ZNF281, ZNF526, ZNF611, ZNF701, ZNF808, ZSWIM7

Column: mmc8.xlsx-ST3-3_Heritable_Trans_Effects-Target
Genes (427): AAMP, AARS1, ABCB7, ABCC8, ACO2, ACTR8, AFG3L2, ANLN, AP2S1, ARF1, ARF6, ARID1A, ATAD5, ATL1, ATP5F1B, ATXN2, ATXN3, BACC1, BBS1, BBS10, BBS12, BBS2, BBS9, BCAS2, BCCIP, BCL2L1, BCOR, BOD1L1, BRD8, BTAF1, BUB1B, BUD13, CACNA1A, CCAR1, CCDC12, CCDC59, CCND1, CCNH, CCT2, CCT5, CDC40, CDC73, CDK12, CDK6, CDK9, CENPE, CEP350, CFLAR, CHAF1A, CHD4, CHERP, CHMP2A, CHMP4B, CLASRP, CLEC11A, CLN3, CLN6, CLN8, CLNS1A, CNOT1, CNOT3, CNOT9, COX16, COX5B, CPNE1, CPSF1, CPSF4, CREB3L2, CRYZ, CSNK2B, CSTF3, CTR9, CTSD, CUL1, CWC15, DBR1, DCTN6, DDIT4, DDX23, DDX39B, DDX46, DGCR8, DHPS, DIMT1, DMAP1, DNAJC9, DR1, DYNC1H1, E4F1, EEF1A1, EIF1, EIF1AD, EIF1AX, EIF2B1, EIF2B2, EIF3B, EIF3C, EIF3F, EIF3G, EIF3H, EIF3J, EIF3M, EIF4A2, EIF4E, EIF4EBP1, EIF4G1, EIF4G2, EIF5, EIF5A, ELF2, ELOF1, ELP3, EME1, EP400, ESS2, EXOSC2, EXOSC3, EXOSC6, EXOSC8, FA2H, FAM50A, FAU, FBXO46, FDPS, FOXP3, FRS2, FXN, GABPA, GATA6, GCK, GCSH, GFER, GFM1, GIGYF2, GLRX3, GON4L, GPX4, GRB2, GTF2H2, GUK1, HARS2, HDAC3, HIF1AN, HMGCS1, HNF1B, HNRNPA1, HNRNPC, HNRNPH1, HNRNPK, HNRNPM, HNRNPU, HPS5, HSD17B12, HSPA8, HTR1D, ING3, INO80C, INS, INTS1, INTS10, INTS11, INTS12, INTS5, INTS6, INTS8, IPO7, ISCU, ITGAV, ITGB1BP1, ITPR1, KCNA1, KCNJ11, KIAA1143, KIF5A, LAGE3, LAMTOR5, LAPTM4A, LARS1, LENG8, LMNA, LPCAT2, LRPPRC, LSM10, LSM2, LSM5, LSM6, LSS, LUC7L3, LYRM2, MAD2L1BP, MAX, MBD3, MCM3AP, MCM6, MEAF6, MED10, MED17, MED18, MED27, MED28, MED4, MED7, MED8, MED9, METTL26, METTL3, MFSD8, MMADHC, MMS19, MRPL10, MRPL16, MRPL18, MRPL21, MRPL22, MRPL24, MRPL27, MRPL30, MRPL32, MRPL34, MRPL36, MRPL38, MRPL39, MRPL41, MRPL42, MRPL48, MRPL55, MRPS11, MRPS12, MRPS27, MRPS33, MRPS35, MRPS9, MTERF3, MVK, NCAPG, NCBP1, NCBP2, NDUFB1, NDUFB6, NEDD8, NEFL, NELFCD, NFRKB, NOLC1, NQO2, NRDE2, NSL1, NSMCE4A, NT5DC1, NUDCD3, NUDT21, NUP153, NXT1, OGFOD1, ORC6, PAF1, PAM16, PARD3B, PAXBP1, PCBP1, PDCD5, PEX6, PFDN6, PGRMC1, PIM1, PKMYT1, PNISR, PNKP, PNPT1, POLD2, POLR1D, POLR2I, POLR2J, POLR2L, POLR3G, POP5, POU5F1, POU5F1B, PPIG, PPM1G, PPP1CB, PPP1R35, PPP4R2, PPRC1, PPT1, PRDM14, PRDM15, PRKCG, PRPF31, PRPF38B, PRPF40A, PSMA2, PSMB3, PSMC1, PWP1, QKI, RAB3B, RAB7A, RABGGTB, RAMAC, RBBP5, RBM14, RBM27, RBM42, RBMX, RCC1L, RFC2, RFT1, RLF, RNF25, ROMO1, RPA3, RPL11, RPL28, RPL5, RPLP2, RPP21, RPS12, RPS8, RRP7A, RTF1, SAE1, SALL2, SBNO1, SCAP, SDE2, SEC61G, SETD1A, SETD5, SF3B1, SFPQ, SFRP1, SLC19A2, SLC7A6OS, SMARCC1, SMC6, SNAP23, SNAPC1, SNAPC2, SNRNP35, SNRNP70, SNRPA, SNRPA1, SNRPF, SNRPN, SPAST, SPCS2, SPCS3, SPG11, SQLE, SREK1, SRF, SRP14, SRP54, SRP72, SRP9, SRPK2, SRRM2, SRRT, SRSF1, SRSF7, STT3A, SUPT4H1, SUPT5H, SUPT6H, TADA1, TADA2A, TAF10, TAF13, TAF1D, TAF2, TAF5, TAF7, TAF8, TARDBP, TARS2, TCERG1, TEFM, THAP11, THOC2, THOC3, TIMM22, TOMM20, TOP2A, TRIAP1, TRMT6, TSPAN6, TUFM, TXNL4A, TYMS, U2AF2, UBA2, UBOX5, UFD1, UQCR11, USP1, USP36, USP39, VHL, WARS1, WDHD1, WDR1, WDR18, WDR33, WDR41, WDR70, YARS2, YJU2, YRDC, YTHDC1, YTHDF2, YWHAB, ZBTB11, ZC3H13, ZC3H18, ZFYVE21, ZFYVE26, ZMAT2, ZNF205, ZNF208, ZNF257, ZNF281, ZNF526, ZNF611, ZNF701, ZNF808, ZSWIM7

Column: mmc8.xlsx-ST3-3_Heritable_Trans_Effects-Downstream_Gene
Genes (1900): AAGAB, ABCF2, ABLIM1, ABRACL, ACAA1, ACAA2, ACACA, ACADM, ACLY, ACO1, ACOT13, ACOT8, ACOT9, ACSL3, ACTB, ACTG1, ACTL6A, ACTN1, ACTR1A, ADCY2, ADD1, ADD3, ADGRL1, ADGRV1, ADH5, ADM, ADSS2, AFDN, AFF4, AFMID, AGTPBP1, AHCTF1, AHCY, AHCYL1, AIG1, AIMP1, AKAP12, AKIRIN1, ALDH7A1, ALG13, ALG2, ALKBH4, ALKBH5, ALKBH7, ALPL, AMT, ANAPC11, ANAPC16, ANKFY1, ANKRD10, ANKRD11, ANKRD39, ANKS6, ANOS1, ANP32A, ANP32B, ANTXR1, ANXA3, AP1S2, AP5M1, APELA, APEX2, APOC1, APOE, APP, APPL1, APRT, AQR, ARF1, ARF5, ARFGAP1, ARHGAP21, ARIH1, ARL1, ARL16, ARL2, ARL4C, ARL5B, ARMCX1, ARMCX3, ARPC1A, ARPC1B, ARRB2, ASCC3, ASMTL, ASS1, ASXL1, ASXL2, ATAD2B, ATF3, ATF5, ATG3, ATG4B, ATG5, ATL2, ATP13A1, ATP1A1, ATP5F1A, ATP5F1B, ATP5F1D, ATP5F1E, ATP5IF1, ATP5MC1, ATP5MC2, ATP5MC3, ATP5MF, ATP5MJ, ATP5PD, ATP5PF, ATP6V0A1, ATP6V0A2, ATP6V0B, ATP6V0D1, ATP6V0E1, ATP6V1B2, ATP6V1C1, ATP6V1D, ATP6V1E1, ATRAID, ATRX, ATXN10, AUTS2, AZIN1, B3GAT3, B4GALT4, B9D1, BABAM1, BAG3, BASP1, BAX, BBLN, BBS9, BCAP29, BCAS4, BCAT1, BCL2L1, BCL2L13, BCL7C, BECN1, BEX1, BEX3, BEX4, BFAR, BICD2, BID, BLCAP, BLTP3B, BLVRB, BNIP3, BNIP3L, BOD1, BPHL, BRAT1, BRCA2, BRCC3, BRD4, BRI3, BRIX1, BRK1, BSG, BST2, BTG1, BUB3, BUD31, BYSL, C12orf57, C17orf58, C1QBP, C1orf198, C1orf21, C22orf39, C5orf24, C6orf132, C8orf82, CA14, CABIN1, CACNA1A, CACUL1, CALCOCO2, CALM1, CALM2, CALR, CALU, CAMKMT, CAMKV, CAND1, CANX, CAP1, CAPNS1, CAPZA2, CARHSP1, CASC3, CASP3, CASTOR2, CAV1, CAVIN3, CBR1, CBR4, CBX5, CCAR2, CCDC106, CCDC169, CCDC28B, CCDC34, CCDC50, CCDC51, CCDC59, CCDC71L, CCDC82, CCM2, CCN1, CCNB1, CCND1, CCNH, CCNQ, CCT2, CCT5, CD151, CD164, CD200, CD24, CD2AP, CD59, CD74, CD81, CD9, CDC16, CDC25A, CDC25C, CDC26, CDC34, CDC42, CDC42EP2, CDC42EP3, CDC7, CDCA2, CDCA7, CDCA7L, CDK2AP2, CDK5RAP3, CDS2, CEBPB, CEBPZ, CEBPZOS, CENPH, CEP350, CEP55, CEP95, CERS4, CERS6, CFAP298, CFAP95, CHAC1, CHCHD10, CHCHD2, CHCHD3, CHCHD5, CHCHD7, CHD6, CHD7, CHD8, CHD9, CHEK1, CHERP, CHLSN, CHM, CHORDC1, CHSY1, CIRBP, CKS2, CLASRP, CLCN3, CLDN6, CLDN7, CLIC1, CLIP1, CLPP, CLPTM1L, CLTA, CLTC, CLU, CMIP, CNBP, CNIH2, CNKSR2, CNMD, CNN1, CNOT2, CNOT9, CNPY3, CNTLN, COA4, COA5, COA7, COASY, COIL, COL18A1, COL1A1, COL4A2, COL6A1, COL9A3, COMMD10, COMMD7, COMTD1, COPB1, COPG2, COPRS, COPZ1, COQ2, COQ5, COTL1, COX19, COX20, COX5A, COX8A, COXFA4, CPSF2, CPVL, CRABP1, CRABP2, CRBN, CREBZF, CREM, CRIPTO, CRTAP, CS, CSDE1, CSNK1E, CSNK2B, CSRP1, CSRP2, CSTB, CTBP2, CTNNBIP1, CTSL, CTXN1, CUL4B, CUL5, CUTA, CUX1, CWC15, CXXC1, CYB561D2, CYB5A, CYB5R3, CYBC1, CYC1, CYP20A1, CYP2S1, CYP51A1, DAAM1, DARS2, DBNDD1, DBNDD2, DBR1, DCAF15, DCAF16, DCAF17, DCPH1, DCUN1D5, DDAH1, DDB2, DDHD1, DDIAS, DDIT4, DDX1, DDX10, DDX11, DDX18, DDX39B, DDX3Y, DDX41, DEF8, DEGS1, DEK, DELE1, DHCR24, DHRS11, DHRS13, DHRS4, DHTKD1, DHX29, DHX8, DIAPH1, DIAPH2, DICER1, DIDO1, DKC1, DLD, DLG5, DLST, DMAC1, DMAC2, DMAP1, DMKN, DNA2, DNAJA1, DNAJA2, DNAJA3, DNAJB1, DNAJB12, DNAJC2, DNMT3B, DNPH1, DOCK7, DPAGT1, DPP3, DPYSL3, DRAP1, DSG2, DSN1, DST, DTWD1, DTYMK, DUS1L, DUSP12, DUSP23, DUSP6, DUT, DYNC1H1, DYNC2H1, DYNC2I1, DYNC2I2, DYNLT1, DYRK1A, DZIP1, DZIP3, E2F5, E4F1, EARS2, ECI1, EDNRB, EEA1, EED, EEF1AKMT2, EEF1AKMT4, EEF1D, EEF2, EFR3A, EGLN3, EGR1, EID1, EID2, EIF1, EIF1AD, EIF1AY, EIF2A, EIF2AK1, EIF2AK4, EIF2B4, EIF2S3, EIF3A, EIF3B, EIF3F, EIF3G, EIF3J, EIF3M, EIF4A1, EIF4A2, EIF4A3, EIF4B, EIF4E2, EIF4EBP1, EIF4EBP2, EIF4H, EIF5, EIF5A, EIF6, ELAVL1, ELOB, ELOC, ELOF1, ELP5, EMC2, EMC3, EMC7, EMG1, EML4, ENO1, ENSA, EPB41L1, EPHA1, EPHB4, EPHX1, EPS15L1, ERCC8, ERG28, ERI3, ERVMER34-1, ESCO1, ESYT2, ETF1, ETFA, ETFB, ETNK1, ETS1, ETS2, ETV5, EXOSC1, EXOSC7, EXOSC9, EZH2, FABP5, FADD, FADS1, FADS2, FAHD2B, FAM162A, FAM199X, FAM204A, FAM216A, FAM217B, FAM234A, FASTK, FASTKD2, FASTKD4, FAT1, FBL, FBLN1, FBRSL1, FBXO2, FBXO22, FBXO9, FBXW11, FBXW7, FCHO1, FDFT1, FDX2, FDXR, FEM1B, FEN1, FERMT1, FEZ1, FGD4, FGF13, FGF2, FGFBP3, FHL2, FIP1L1, FIS1, FKBP10, FKBP3, FMR1, FNTA, FOS, FOXH1, FOXJ3, FOXP1, FRAS1, FRAT2, FSTL1, FTL, FTSJ3, FUBP1, FXYD7, FZD7, G2E3, G3BP2, GABARAPL2, GADD45GIP1, GAL, GALNT2, GAR1, GATD1, GBA2, GCSH, GEN1, GET4, GFOD2, GFPT2, GFUS, GGCT, GGH, GHITM, GIGYF1, GINS2, GJA1, GLA, GLB1L3, GLMN, GLMP, GLRX5, GLS, GMDS, GNAS, GNB2, GNG10, GNL2, GNL3L, GNPNAT1, GOLGA4, GOLM1, GOT1, GPAA1, GPATCH2L, GPATCH4, GPC4, GPM6B, GPN2, GPR143, GPR176, GPS2, GPX3, GPX4, GRB2, GRPEL2, GSPT2, GSR, GSTO1, GSTP1, GTF2A1, GTF3C6, GTSE1, GUK1, GXYLT1, GYG1, GYPC, H1-0, H1-10, H1-2, H1-3, H1-5, H2AC25, H2AC6, H2AZ2, H3-3B, HACD1, HADHA, HAGH, HAGHL, HAUS2, HCFC1R1, HDAC1, HDAC7, HDDC2, HDDC3, HDHD5, HEBP2, HECTD1, HERC2, HERC5, HES6, HEXB, HIBCH, HIGD1A, HIKESHI, HINT1, HINT2, HIPK2, HIRIP3, HLA-A, HLA-B, HLA-C, HLA-E, HLTF, HMBS, HMGCR, HMGCS1, HMGN1, HMGN2, HMGXB3, HNRNPA0, HNRNPA1, HNRNPA3, HNRNPAB, HNRNPC, HNRNPH1, HNRNPL, HNRNPLL, HNRNPM, HNRNPU, HNRNPUL1, HOOK1, HP1BP3, HPDL, HPS1, HSD11B2, HSD17B12, HSD17B7, HSP90AA1, HSP90B1, HSPA2, HSPA8, HSPA9, HSPBP1, HSPD1, HSPE1, HSPH1, HTATIP2, HYCC1, ICMT, ID1, ID3, IDH1, IDH3A, IDI1, IER3, IER3IP1, IFITM1, IFITM2, IFITM3, IFRD1, IFT43, IFT52, IGDCC3, IGF2BP2, IGF2R, IGFBP2, IKBIP, ILF2, IMP4, IMPDH2, INCENP, INF2, ING1, ING5, INO80, INPP5F, INTS11, INTS3, INTS6, IPO11, IPO7, IPO9, IQGAP2, IRX2, ISCA1, ISCU, ISYNA1, ITGAE, ITM2B, ITM2C, ITPR1, ITPR2, IVNS1ABP, JADE1, JAK1, JAM3, JARID2, JDP2, JPT1, JPT2, JUN, JUND, KANSL1, KARS1, KBTBD7, KCMF1, KCNMB4, KCNN2, KCNQ2, KCTD14, KDELR1, KDM4A, KIAA0319L, KIF1A, KIF1C, KIF21A, KIF4A, KIZ, KLF3, KLF6, KLHDC3, KLHL7, KMT5B, KNTC1, KRAS, KRT18, KRT19, KRT8, L1TD1, LACTB, LAMTOR1, LAMTOR2, LAPTM4B, LARP1, LARP7, LASP1, LCK, LDHA, LDOC1, LEFTY1, LEPROT, LEPROTL1, LGALSL, LGR4, LHPP, LIAS, LIMD2, LIMK2, LIMS1, LITAF, LMAN1, LMNB1, LMO4, LMTK2, LONP1, LPP, LRAT, LRATD2, LRBA, LRCH3, LRP1, LRPPRC, LRRC8A, LRRC8D, LRRFIP2, LRRN1, LRWD1, LSM1, LSM14A, LSM4, LSM5, LSM8, LUC7L2, LYPLA1, LYPLA2, LYPLAL1, LZTS2, M6PR, MACF1, MACROH2A1, MAFG, MAGEF1, MAL2, MAP1B, MAP1S, MAP2K6, MAPK6, MAPRE1, MARCHF5, MARCKS, MARCKSL1, MARS2, MARVELD3, MAT2A, MATR3, MAZ, MCM10, MCM2, MCM3, MCM8, MCTS1, MCUB, MDFI, MDH2, MDK, MED11, MED14, MED20, MED22, MED6, METTL14, METTL2A, METTL2B, METTL5, METTL8, METTL9, MFAP2, MFGE8, MFHAS1, MFSD12, MFSD8, MGAT1, MGME1, MGMT, MGST1, MIA3, MIB1, MICOS10, MICU2, MIEN1, MIER1, MIMS1, MIMS2, MINPP1, MIS18A, MIS18BP1, MKRN1, MLEC, MLF2, MLH1, MLLT11, MMAB, MMP2, MMP25, MOB1A, MORF4L1, MORF4L2, MPDZ, MPI, MPST, MRE11, MREG, MRPL14, MRPL16, MRPL18, MRPL2, MRPL21, MRPL22, MRPL3, MRPL34, MRPL38, MRPL42, MRPL49, MRPL50, MRPL51, MRPL57, MRPS10, MRPS17, MRPS18B, MRPS31, MRPS34, MRPS6, MRTFB, MSANTD3, MSANTD4, MSRB2, MT-ATP6, MT-ATP8, MT-CO1, MT-CO2, MT-CYB, MT-ND1, MT-ND2, MT-ND3, MT-ND4, MT-ND4L, MT-ND6, MT1G, MT1X, MTA1, MTA2, MTA3, MTCH1, MTCH2, MTDH, MTG1, MTHFD1L, MTHFD2, MTHFD2L, MTHFS, MTMR12, MTR, MTRFR, MUC3A, MVD, MYADM, MYBL2, MYCN, MYDGF, MYH9, MYL12A, MYL6, MYL9, MYO19, MYO6, MYSM1, MZT1, MZT2B, N4BP2L2, NAA25, NACC1, NADK, NAE1, NAMPT, NANOG, NAP1L1, NAP1L3, NAP1L4, NARF, NASP, NAT14, NAV1, NCAPD2, NCAPG2, NCBP2AS2, NCK2, NCOA5, NCOR1, NDC1, NDUFA12, NDUFA6, NDUFA7, NDUFA9, NDUFAB1, NDUFAF4, NDUFAF6, NDUFAF7, NDUFAF8, NDUFB1, NDUFB10, NDUFB11, NDUFB2, NDUFB4, NDUFB8, NDUFC2, NDUFS2, NDUFS7, NDUFS8, NDUFV2, NECTIN3, NEFL, NEFM, NELFB, NES, NEU1, NFAT5, NFE2L3, NFKBIA, NFU1, NGDN, NIF3L1, NIPA2, NIT1, NKAPD1, NLGN4Y, NLRP2, NME1, NME3, NME4, NMRAL1, NMRK2, NMU, NNAT, NOAZFP, NOC2L, NOCT, NODAL, NOL12, NOL7, NOL8, NONO, NOP16, NOP53, NOP56, NOS1AP, NPM1, NPW, NQO1, NQO2, NR2F6, NR6A1, NRARP, NRDE2, NRP2, NSD2, NSF, NSG1, NSL1, NSMCE1, NSRP1, NSUN2, NT5C, NT5C2, NTMT1, NTS, NUB1, NUBP2, NUDC, NUDT1, NUDT15, NUDT3, NUDT9, NUP205, NUP210, NUP42, NUP54, NUS1, NUTF2, NXN, OAT, OAZ1, OBSL1, OCIAD2, OFD1, OGG1, OGT, OLFM2, OLFML3, ORAI1, ORMDL2, OSBPL10, OSGEP, OST4, OSTC, OTX2, OXA1L, OXLD1, OXSR1, P4HA1, PACC1, PACSIN3, PAF1, PAFAH1B2, PAFAH1B3, PAK1, PALLD, PANX1, PARK7, PARL, PARP1, PARP8, PAWR, PAXX, PCBP1, PCCA, PCF11, PCIF1, PCK2, PCLAF, PCMTD1, PCNA, PCNX2, PCSK9, PCYT1B, PDCD11, PDCD2, PDCD5, PDCD7, PDCL3, PDE12, PDE4DIP, PDE9A, PDHX, PDLIM1, PDLIM5, PDPR, PDXDC1, PDZD11, PEA15, PEBP1, PEG10, PELO, PEMT, PERP, PEX10, PFN2, PGAP2, PGK1, PGLS, PGM2L1, PGP, PHACTR4, PHC1, PHF13, PHF6, PIAS2, PIGL, PIK3CB, PIM1, PIM2, PIN4, PIP4P2, PISD, PITPNA, PKDCC, PKIB, PKM, PKN2, PLAA, PLAAT3, PLCB3, PLD3, PLIN2, PLPP1, PLPP2, PLSCR1, PMEL, PMPCA, PMVK, PNISR, PNKD, PNKP, PNMA1, PNPLA2, PNPLA4, PNRC1, PODXL, POLI, POLQ, POLR1C, POLR1D, POLR2A, POLR2F, POLR2H, POLR2L, PON2, POP4, POP7, POR, POU3F1, POU5F1, PPA1, PPCS, PPDPF, PPFIA1, PPIA, PPIC, PPIE, PPIG, PPIL3, PPIP5K2, PPL, PPM1B, PPP1CC, PPP1R14B, PPP1R1A, PPP1R9A, PPP2R1B, PPP2R5E, PPP3CA, PPP3CB, PPP3R1, PPP4R3A, PPP6C, PPRC1, PQBP1, PRC1, PRCP, PRDM14, PRDX1, PRDX3, PRDX5, PRDX6, PRIM2, PRKAR2B, PRKCI, PRKD3, PRKRA, PRKX, PRNP, PROCR, PRP4K, PRPF38B, PRPF6, PRPF8, PRPS2, PRPSAP2, PRR11, PRR13, PRRC1, PRRC2A, PRRC2C, PSAT1, PSMA1, PSMA3, PSMB10, PSMB2, PSMB3, PSMB4, PSMB5, PSMB6, PSMC4, PSMC5, PSMD1, PSMD5, PSME1, PSME3, PSME3IP1, PTBP1, PTBP2, PTCD3, PTMA, PTMS, PTOV1, PTPN11, PTPN4, PTPRS, PTPRZ1, PTRH2, PTS, PUDP, PUM1, PXDN, PYCR1, PYCR2, PYM1, PYURF, QDPR, QPRT, QTRT1, RAB13, RAB17, RAB25, RAB31, RAB34, RAB3GAP1, RAB5A, RAB5C, RAB9A, RACK1, RAD21, RAD23A, RAD50, RAD51AP1, RALA, RALGAPA2, RALGAPB, RAMAC, RANBP1, RANGRF, RARG, RARRES2, RASAL2, RASGRP2, RB1CC1, RBFOX2, RBM10, RBM25, RBM26, RBM27, RBM38, RBMS1, RBPJ, RCC1, RCHY1, RCL1, RCN1, RDH11, RDX, REPIN1, RESF1, REX1BD, RFC4, RFNG, RFWD3, RFX1, RHBDD3, RHOQ, RIF1, RIMS2, RMDN1, RMI2, RMND5A, RMND5B, RMP24, RNASEH2C, RND2, RND3, RNF130, RNF141, RNF181, RNF187, RNF216, RNF220, RNF26, RNF40, RNF41, RNF44, RNH1, ROCK1, RP9, RPA3, RPIA, RPL10A, RPL11, RPL12, RPL13A, RPL17, RPL18, RPL22, RPL22L1, RPL23, RPL23A, RPL24, RPL26, RPL27, RPL27A, RPL29, RPL30, RPL31, RPL34, RPL35, RPL36A, RPL36AL, RPL37A, RPL39L, RPL41, RPL5, RPL6, RPL7A, RPL9, RPP25, RPP30, RPS12, RPS17, RPS19BP1, RPS24, RPS25, RPS26, RPS27, RPS3, RPS4X, RPS4Y1, RPS7, RPS8, RPS9, RPSA, RPUSD3, RRAGA, RRBP1, RRM2, RRM2B, RRP1B, RRP7A, RSF1, RSRC2, RSU1, RTCA, RTF2, RTKN2, RTL8A, RUSC1, RUVBL1, S100A10, SACK1D, SALL2, SAMD4B, SARAF, SAT1, SCAF11, SCAMP3, SCAND1, SCARB2, SCD, SCGB3A2, SCLT1, SCLY, SCML2, SCNN1A, SCPEP1, SDC1, SDF4, SDHB, SDHC, SEC14L1, SEC22B, SEC24B, SEC61B, SEC62, SEH1L, SEL1L3, SELENOI, SELENOM, SELENOS, SELENOT, SELENOW, SEMA6A, SENP3, SEPHS1, SEPHS2, SEPTIN10, SERF2, SERINC5, SERPINB6, SERPINB9, SET, SETD4, SETD6, SETX, SEZ6L2, SF3B4, SFPQ, SFRP1, SFRP2, SH3BGRL3, SH3BP1, SH3BP4, SH3D19, SHC1, SHMT2, SHQ1, SIGMAR1, SIN3A, SIVA1, SKA3, SKIL, SLC16A1, SLC16A10, SLC16A2, SLC1A5, SLC20A1, SLC22A17, SLC25A1, SLC25A26, SLC25A29, SLC25A3, SLC25A46, SLC25A5, SLC27A3, SLC2A3, SLC33A2, SLC35A2, SLC35A4, SLC35B4, SLC35H1, SLC36A4, SLC38A10, SLC38A2, SLC39A10, SLC39A14, SLC3A2, SLC44A2, SLC50A1, SLC6A6, SLC6A8, SLC71A1, SLC75A1, SLC7A11, SLC7A3, SLC7A5, SLC7A8, SLC9D1, SLIRP, SLTM, SMARCA1, SMARCC1, SMIM20, SMIM26, SMNDC1, SNAPC1, SNAPC3, SNAPC5, SNRNP200, SNRNP25, SNRNP70, SNRPA, SNRPB2, SNRPD2, SNRPE, SNRPF, SNRPN, SNTB2, SNW1, SNX12, SNX17, SNX27, SOCS1, SON, SORBS2, SORL1, SOX13, SOX15, SOX3, SPAG16, SPARC, SPART, SPATA13, SPATS2L, SPCS2, SPDL1, SPG21, SPG7, SPIDR, SPINT2, SPP1, SPRY2, SQSTM1, SRA1, SRD5A3, SREK1IP1, SRF, SRM, SRP72, SRRM2, SRRT, SRSF1, SRSF3, SSB, SSBP4, SSR2, SSR3, ST13, STIP1, STK17A, STK24, STK38L, STK4, STMN1, STON2, STT3A, STX16, STYXL1, SUCLG1, SUCLG2, SUMO1, SUMO2, SUPT6H, SURF1, SURF6, SYF2, SYNCRIP, SYNGR1, SYT1, SYT6, TADA3, TAF1, TAF15, TAF1B, TAF3, TAF7, TAF9, TAGLN, TAGLN2, TARBP2, TARS1, TASOR2, TBC1D1, TBC1D23, TBCC, TBL1XR1, TCAF1, TCEA1, TCEA2, TCEAL2, TCEAL4, TCEAL9, TCERG1, TCF20, TCF4, TCF7L1, TCF7L2, TDG, TEAD1, TEAD4, TECR, TEFM, TENM3, TERF1, TFAM, TFAP4, TFG, TFIP11, TGIF2, TGS1, THOC3, THOC7, THOP1, THY1, TICRR, TIGAR, TIMCC, TIMM13, TIMM22, TIMM8A, TJP2, TK1, TKT, TLCD3B, TM7SF2, TMA16, TMA7, TMBIM6, TMED4, TMED5, TMEM106C, TMEM109, TMEM126A, TMEM134, TMEM147, TMEM14A, TMEM179B, TMEM181, TMEM183A, TMEM222, TMEM230, TMEM237, TMEM248, TMEM254, TMEM259, TMEM35B, TMEM47, TMEM50A, TMEM69, TMEM98, TMF1, TMSB10, TMSB4X, TMX1, TMX2, TNFRSF1A, TNFRSF21, TNIK, TNNT1, TNPO1, TNPO3, TNRC6A, TNRC6B, TOM1L1, TOMM20, TOMM5, TOMM6, TONSL, TOP2B, TOP3A, TOPORS, TP53BP1, TP53I11, TP53I13, TP53I3, TP53RK, TPI1, TPM2, TPP2, TRA2B, TRABD, TRAF4, TRAP1, TRAPPC1, TRAPPC10, TRAPPC5, TRAPPC6A, TRIM13, TRIM24, TRIML2, TRMT10C, TRMT112, TRMT2A, TRMT61A, TRNAU1AP, TRPT1, TSEN34, TSEN54, TSG101, TSPAN14, TSPAN4, TSPAN6, TSR2, TST, TTC3, TTC39C, TTC9, TTC9C, TTI2, TTLL12, TTN, TTYH1, TUBA1A, TUBA1B, TUBA1C, TUBB2A, TUBB2B, TUBB3, TUBB4B, TUBGCP2, TUFM, TUG1, TUT4, TXLNG, TXN, TXNDC17, TXNL1, TXNL4A, TXNRD1, UBA1, UBAC2, UBAP2L, UBC, UBE2C, UBE2D1, UBE2E1, UBE2G1, UBE2I, UBE2L6, UBE2N, UBE2O, UBE2S, UBE2V2, UBE2W, UBE3A, UBE3C, UBIAD1, UBN2, UBQLN2, UBR5, UBR7, UBXN4, UCHL1, UCK2, UCKL1, UFC1, UHRF1, UMPS, UNG, UPF2, UPF3A, UQCC2, UQCC3, UQCR10, UQCRB, USO1, USP1, USP11, USP15, USP37, USP7, USP9X, USP9Y, UST, UTF1, UTP14A, UTP15, VASH2, VCF1, VCL, VCP, VDAC1, VDAC2, VEGFB, VHL, VIM, VMA22, VOPP1, VPS25, VPS29, VPS33A, VPS35L, VPS39, VPS52, VPS53, VRK1, VRTN, VWA1, WARS1, WASF2, WASL, WBP2, WDHD1, WDR54, WDR55, WDR77, WDR83OS, WNK3, WRAP53, WRNIP1, XBP1, XIAP, XPNPEP3, XPO5, XRCC2, XTBD1, YARS2, YBEY, YBX3, YIF1A, YJU2, YME1L1, YPEL3, YWHAB, YWHAH, YWHAZ, ZBED1, ZBED11, ZBTB24, ZCRB1, ZDHHC12, ZDHHC16, ZDHHC7, ZFHX2, ZFP36L1, ZFP82, ZFPM1, ZFYVE16, ZFYVE9, ZGRF1, ZIC3, ZMIZ1, ZMYND8, ZNF148, ZNF207, ZNF208, ZNF22, ZNF232, ZNF292, ZNF318, ZNF32, ZNF322, ZNF358, ZNF397, ZNF414, ZNF428, ZNF493, ZNF580, ZNF626, ZNF644, ZNF664, ZNF677, ZNF678, ZNF708, ZNF791, ZNF808, ZNF850, ZNHIT1, ZNRF1, ZNRF3, ZRANB2, ZSCAN10, ZSCAN18, ZYG11B
